Gene lists read by software from the paper's tables and supplementary files (Rummagene). Names were converted to human gene symbols, whatever the organism studied; row order is not kept.

Genes (5): CCL2, ICAM1, IL10, IL6, TNF
Column: 40520_2023_Article_2576.nxml--Serum_biomarkers
Caption: of serum IL-6 (β coefficient = 0.19; 95% CI 0.14, 0.24), IL-8 (0.08; 0.02, 0.1**3**)  Association of serum biomarkers of low-grade inflammation and endothelial dysfunction with resting heart rate (per 10 bpm increase) (n = 1386)Model 1bIL-6IL-8IL-10TNF-aMCP-1ICAM-1VCAM-1

Paper: PMC10628022
